Paper: PMC10019706
Gene lists read by software from the paper's tables and supplementary files (Rummagene). Names were converted to human gene symbols, whatever the organism studied; row order is not kept.

Column: pone.0282888.s007.xls-Supplementary_Table1-Table_S1_Ferrotosis-related_genes
Caption: genes were taken from previous studies [17–20], and all of them are listed in **S1 Table**  Ferrotosis-related genes.(XLS)  Click here for additional data file
Genes (60): ABCC1, ACACA, ACO1, ACSF2, ACSL3, ACSL4, AIFM2, AKR1C1, AKR1C2, AKR1C3, ALOX12, ALOX15, ALOX5, ATP5MC3, CARS1, CBS, CD44, CHAC1, CISD1, CRYAB, CS, DPP4, EMC2, FADS2, FANCD2, FDFT1, FTH1, G6PD, GCLC, GCLM, GLS2, GOT1, GPX4, GSS, HMGCR, HMOX1, HSBP1, HSPB1, IREB2, KEAP1, LPCAT3, MT1G, NCOA4, NFE2L2, NFS1, NOX1, NQO1, PEBP1, PGD, PHKG2, PTGS2, RPL8, SAT1, SLC1A5, SLC7A11, SQLE, STEAP3, TFRC, TP53, ZEB1

Column: pone.0282888.s008.xls-Table_S2-Unnamed_2
Caption: < 0.05 were regarded as effective. We displayed the annotated gene set file in **S2 Table**  The annotated gene set file used in ssGSEA.(XLS)  Click here for additional data file
Genes (28): B2M, BACH2, BTLA, CCL16, CCL17, CCL5, CD1A, CD2, CD4, CD40, CD83, CD8A, CLEC4C, CMA1, CXCL10, DDX4, EVI2B, GPR146, HLA-E, IDO1, IFNG, IL12RB2, ITM2C, KLRC1, PDCD1, PMCH, PRF1, VSIR

Column: pone.0282888.s008.xls-Table_S2-Unnamed_3
Caption: < 0.05 were regarded as effective. We displayed the annotated gene set file in **S2 Table**  The annotated gene set file used in ssGSEA.(XLS)  Click here for additional data file
Genes (26): BANK1, CCL22, CD19, CD1E, CD226, CD274, CD38, CD58, CD68, CXCL13, CXCR3, GZMA, HLA-A, HSD17B11, IFIT1, KLRF1, LAG3, LAIR2, LAMP3, MS4A2, PLAT, SELP, TBX21, TMPRSS6, TPO, VSIR

Column: pone.0282888.s008.xls-Table_S2-Unnamed_4
Caption: < 0.05 were regarded as effective. We displayed the annotated gene set file in **S2 Table**  The annotated gene set file used in ssGSEA.(XLS)  Click here for additional data file
Genes (23): AHR, BLK, CCL1, CCND1, CD160, CD209, CD27, CD70, CD8B, CLEC5A, CTLA4, CTSC, CXCR5, GZMB, HLA-C, IFIT2, KDM6B, LGALS9, SMAD2, TAP1, TGFBR2, THEMIS2, TPSAB1

Column: pone.0282888.s008.xls-Table_S2-Unnamed_5
Caption: < 0.05 were regarded as effective. We displayed the annotated gene set file in **S2 Table**  The annotated gene set file used in ssGSEA.(XLS)  Click here for additional data file
Genes (18): BTLA, CCL13, CD244, CD28, CXCL10, CXCL2, CXCR6, CYBB, GLYR1, ICOSLG, IFIT3, IL3RA, LAPTM4B, LGMN, MEGF9, PDCD1LG2, STAT4, TNFRSF9

Column: pone.0282888.s008.xls-Table_S2-Unnamed_6
Caption: < 0.05 were regarded as effective. We displayed the annotated gene set file in **S2 Table**  The annotated gene set file used in ssGSEA.(XLS)  Click here for additional data file
Genes (16): CCL14, CD274, CD38, CD40LG, CD79A, CXCL13, FUCA1, GATA3, HLA-DQB1, ICOS, IRF7, MNDA, NECTIN3, PLAUR, SLAMF1, TFRC

Column: pone.0282888.s008.xls-Table_S2-Unnamed_7
Caption: < 0.05 were regarded as effective. We displayed the annotated gene set file in **S2 Table**  The annotated gene set file used in ssGSEA.(XLS)  Click here for additional data file
Genes (17): AIM2, CD79B, CD80, CTLA4, CXCL9, F5, GPNMB, HLA-DQB2, ICOS, IL12RB2, IL26, IRF8, ISG20, NLRP12, RNF145, TGFBR3, TNFSF14

Column: pone.0282888.s008.xls-Table_S2-Unnamed_8
Caption: < 0.05 were regarded as effective. We displayed the annotated gene set file in **S2 Table**  The annotated gene set file used in ssGSEA.(XLS)  Click here for additional data file
Genes (16): FCRL1, GNLY, HAVCR2, HLA-DQA2, HS3ST2, IL11RA, LILRA4, LTA, MMP7, MX1, NETO2, PADI4, PDCD1LG2, SLAMF1, TIGIT, TNFSF15

Column: pone.0282888.s008.xls-Table_S2-Unnamed_9
Caption: < 0.05 were regarded as effective. We displayed the annotated gene set file in **S2 Table**  The annotated gene set file used in ssGSEA.(XLS)  Click here for additional data file
Genes (16): ADAT2, CCL11, CSF2, FCRL3, GZMB, HLA-DQA1, ICAM1, KLRD1, LAG3, LGMN, MX2, PHEX, SELL, TIGIT, TNFRSF18, TNFSF18

Column: pone.0282888.s008.xls-Table_S2-Unnamed_10
Caption: < 0.05 were regarded as effective. We displayed the annotated gene set file in **S2 Table**  The annotated gene set file used in ssGSEA.(XLS)  Click here for additional data file
Genes (15): CD70, CHST2, HLA-A, HVCN1, IFNG, IL4I1, IRF4, LAIR1, MMP9, MX2, PLD4, RSAD2, TNFRSF25, TNFSF4, TRANK1

Column: pone.0282888.s008.xls-Table_S2-Unnamed_11
Caption: < 0.05 were regarded as effective. We displayed the annotated gene set file in **S2 Table**  The annotated gene set file used in ssGSEA.(XLS)  Click here for additional data file
Genes (14): CTLA4, CXCL9, HLA-DMA, IL12A, IL33, PRKCQ, PTCRA, RALGPS2, TIGIT, TM4SF19, TNFRSF4, TNFSF10, TNFSF8, TNFSF9

Column: pone.0282888.s008.xls-Table_S2-Unnamed_12
Caption: < 0.05 were regarded as effective. We displayed the annotated gene set file in **S2 Table**  The annotated gene set file used in ssGSEA.(XLS)  Click here for additional data file
Genes (9): ANXA1, CXCL12, FCRL5, HLA-DOB, ICOSLG, IL12B, NFE2L3, TNFRSF8, TNFSF9

Column: pone.0282888.s008.xls-Table_S2-Unnamed_13
Caption: < 0.05 were regarded as effective. We displayed the annotated gene set file in **S2 Table**  The annotated gene set file used in ssGSEA.(XLS)  Click here for additional data file
Genes (8): CXCL10, HLA-DRB1, IRF1, KIR3DL1, LIMA1, SIRPG, TLR2, TNFRSF9

Column: pone.0282888.s008.xls-Table_S2-Unnamed_14
Caption: < 0.05 were regarded as effective. We displayed the annotated gene set file in **S2 Table**  The annotated gene set file used in ssGSEA.(XLS)  Click here for additional data file
Genes (8): BMPER, CD86, HFE, IL1R2, LPXN, PLA2G2D, PRF1, TNFSF14

Column: pone.0282888.s008.xls-Table_S2-Unnamed_15
Caption: < 0.05 were regarded as effective. We displayed the annotated gene set file in **S2 Table**  The annotated gene set file used in ssGSEA.(XLS)  Click here for additional data file
Genes (7): BMP8A, HLA-B, ICOS, IL2RG, ITGA2, PDCD1, STAT1

Column: pone.0282888.s008.xls-Table_S2-Unnamed_16
Caption: < 0.05 were regarded as effective. We displayed the annotated gene set file in **S2 Table**  The annotated gene set file used in ssGSEA.(XLS)  Click here for additional data file
Genes (7): CCL5, CXCL11, HLA-DRB5, HSDL2, LAIR1, MX1, TBX21

Column: pone.0282888.s008.xls-Table_S2-Unnamed_17
Caption: < 0.05 were regarded as effective. We displayed the annotated gene set file in **S2 Table**  The annotated gene set file used in ssGSEA.(XLS)  Click here for additional data file
Genes (6): HLA-DOA, HMOX1, HTATIP2, IL21R, LCK, TNFRSF8

Column: pone.0282888.s008.xls-Table_S2-Unnamed_18
Caption: < 0.05 were regarded as effective. We displayed the annotated gene set file in **S2 Table**  The annotated gene set file used in ssGSEA.(XLS)  Click here for additional data file
Genes (6): CD276, FKBP1A, HLA-DPB1, IL17B, TNFSF15, TRAF3IP3

Column: pone.0282888.s008.xls-Table_S2-Unnamed_19
Caption: < 0.05 were regarded as effective. We displayed the annotated gene set file in **S2 Table**  The annotated gene set file used in ssGSEA.(XLS)  Click here for additional data file
Genes (6): CD86, HLA-DRA, TIGIT, TIRAP, TNFRSF14, TNFRSF9

Column: pone.0282888.s008.xls-Table_S2-Unnamed_20
Caption: < 0.05 were regarded as effective. We displayed the annotated gene set file in **S2 Table**  The annotated gene set file used in ssGSEA.(XLS)  Click here for additional data file
Genes (5): CCR8, IDO2, IL33, ILF2, MAL

Column: pone.0282888.s008.xls-Table_S2-Unnamed_21
Caption: < 0.05 were regarded as effective. We displayed the annotated gene set file in **S2 Table**  The annotated gene set file used in ssGSEA.(XLS)  Click here for additional data file
Genes (5): CD276, CX3CR1, LILRB1, LTA, PTGES

Column: pone.0282888.s008.xls-Table_S2-Unnamed_22
Caption: < 0.05 were regarded as effective. We displayed the annotated gene set file in **S2 Table**  The annotated gene set file used in ssGSEA.(XLS)  Click here for additional data file
Genes (6): CCR8, CD40, DOK2, HLA-F, SLC35F2, TNFRSF12A

Column: pone.0282888.s008.xls-Table_S2-Unnamed_23
Caption: < 0.05 were regarded as effective. We displayed the annotated gene set file in **S2 Table**  The annotated gene set file used in ssGSEA.(XLS)  Click here for additional data file
Genes (6): CD6, HLA-G, IL21R, SCARB1, TNFRSF4, TNFSF12

Column: pone.0282888.s008.xls-Table_S2-Unnamed_24
Caption: < 0.05 were regarded as effective. We displayed the annotated gene set file in **S2 Table**  The annotated gene set file used in ssGSEA.(XLS)  Click here for additional data file
Genes (6): AHCYL1, CD14, CSF3, HLA-DMB, PAG1, TNFSF14

Column: pone.0282888.s008.xls-Table_S2-Unnamed_25
Caption: < 0.05 were regarded as effective. We displayed the annotated gene set file in **S2 Table**  The annotated gene set file used in ssGSEA.(XLS)  Click here for additional data file
Genes (6): BLNK, HHLA2, HLA-DPA1, LAX1, SOCS2, TNFSF4

Column: pone.0282888.s008.xls-Table_S2-Unnamed_26
Caption: < 0.05 were regarded as effective. We displayed the annotated gene set file in **S2 Table**  The annotated gene set file used in ssGSEA.(XLS)  Click here for additional data file
Genes (5): BMP3, CD244, ETV7, IFIT3, PLEK

Column: pone.0282888.s008.xls-Table_S2-Unnamed_27
Caption: < 0.05 were regarded as effective. We displayed the annotated gene set file in **S2 Table**  The annotated gene set file used in ssGSEA.(XLS)  Click here for additional data file
Genes (5): BCL2L1, CD274, CX3CL1, PIK3CD, RETNLB

Column: pone.0282888.s008.xls-Table_S2-Unnamed_28
Caption: < 0.05 were regarded as effective. We displayed the annotated gene set file in **S2 Table**  The annotated gene set file used in ssGSEA.(XLS)  Click here for additional data file
Genes (5): BMP5, HAVCR2, IFIT2, RRAGB, SLAMF1

Column: pone.0282888.s008.xls-Table_S2-Unnamed_29
Caption: < 0.05 were regarded as effective. We displayed the annotated gene set file in **S2 Table**  The annotated gene set file used in ssGSEA.(XLS)  Click here for additional data file
Genes (5): ACSL4, CD27, CXCR2, ISG15, XCL1

Column: pone.0282888.s008.xls-Table_S2-Unnamed_30
Caption: < 0.05 were regarded as effective. We displayed the annotated gene set file in **S2 Table**  The annotated gene set file used in ssGSEA.(XLS)  Click here for additional data file
Genes (5): BTLA, CHRNA6, GPR171, OAS2, TNFRSF10D

Column: pone.0282888.s008.xls-Table_S2-Unnamed_31
Caption: < 0.05 were regarded as effective. We displayed the annotated gene set file in **S2 Table**  The annotated gene set file used in ssGSEA.(XLS)  Click here for additional data file
Genes (5): BATF, BMP2, LGALS9, REL, XCL2

Column: pone.0282888.s008.xls-Table_S2-Unnamed_32
Caption: < 0.05 were regarded as effective. We displayed the annotated gene set file in **S2 Table**  The annotated gene set file used in ssGSEA.(XLS)  Click here for additional data file
Genes (5): CXCL14, LAX1, OAS3, TBX21, TMIGD2

Column: pone.0282888.s008.xls-Table_S2-Unnamed_33
Caption: < 0.05 were regarded as effective. We displayed the annotated gene set file in **S2 Table**  The annotated gene set file used in ssGSEA.(XLS)  Click here for additional data file
Genes (5): ADPRH, CCL28, CD2, CD28, CD44

Column: pone.0282888.s008.xls-Table_S2-Unnamed_34
Caption: < 0.05 were regarded as effective. We displayed the annotated gene set file in **S2 Table**  The annotated gene set file used in ssGSEA.(XLS)  Click here for additional data file
Genes (5): CD48, CD53, CXCL3, PPARG, TNFRSF4

Column: pone.0282888.s008.xls-Table_S2-Unnamed_35
Caption: < 0.05 were regarded as effective. We displayed the annotated gene set file in **S2 Table**  The annotated gene set file used in ssGSEA.(XLS)  Click here for additional data file
Genes (5): ANKRD10, BMP6, BST2, KLHL6, TNFRSF25

Column: pone.0282888.s008.xls-Table_S2-Unnamed_36
Caption: < 0.05 were regarded as effective. We displayed the annotated gene set file in **S2 Table**  The annotated gene set file used in ssGSEA.(XLS)  Click here for additional data file
Genes (5): CCL21, CD274, CD40LG, OAS1, SLAMF6

Column: pone.0282888.s008.xls-Table_S2-Unnamed_37
Caption: < 0.05 were regarded as effective. We displayed the annotated gene set file in **S2 Table**  The annotated gene set file used in ssGSEA.(XLS)  Click here for additional data file
Genes (5): ADORA2A, CASP1, CD40, CXCL9, NOX1

Column: pone.0282888.s008.xls-Table_S2-Unnamed_38
Caption: < 0.05 were regarded as effective. We displayed the annotated gene set file in **S2 Table**  The annotated gene set file used in ssGSEA.(XLS)  Click here for additional data file
Genes (5): CCL23, LY75, PLA2G2A, SIT1, VTCN1

Column: pone.0282888.s008.xls-Table_S2-Unnamed_39
Caption: < 0.05 were regarded as effective. We displayed the annotated gene set file in **S2 Table**  The annotated gene set file used in ssGSEA.(XLS)  Click here for additional data file
Genes (5): CD160, IFIT1, IL6, NPTN, TNFRSF4

Column: pone.0282888.s008.xls-Table_S2-Unnamed_40
Caption: < 0.05 were regarded as effective. We displayed the annotated gene set file in **S2 Table**  The annotated gene set file used in ssGSEA.(XLS)  Click here for additional data file
Genes (5): CD44, CD79A, IFITM3, SSTR3, TNFRSF18

Column: pone.0282888.s008.xls-Table_S2-Unnamed_41
Caption: < 0.05 were regarded as effective. We displayed the annotated gene set file in **S2 Table**  The annotated gene set file used in ssGSEA.(XLS)  Click here for additional data file
Genes (5): CD247, GRSF1, IL17RD, IL1RN, TNFSF18
